Paper: PMC9293665
Source: Rummagene, which extracts columns of genes from supplementary tables. Genes are given as human symbols even where the study used another organism, and not in the table's order.

Column: mmc1.docx-1-Gene
Caption: Multimedia component 1
Genes (7): ATF3, ATF4, GAPDH, IL21R, NLRC4, SESN2, TRIB3
